Paper: PMC12352891
Source: Rummagene, which extracts columns of genes from supplementary tables. Genes are given as human symbols even where the study used another organism, and not in the table's order.

Column: jci-135-191107-s006.pdf-145-Unnamed_0; jci-135-191107-s006.pdf-153-Table_S5_VEP_Total_unique; jci-135-191107-s008.xlsx-Table_S6-Unnamed_1
Genes (6): DKC1, TERT, RTEL1, TINF2, ZCCHC8, ACD

Column: jci-135-191107-s006.pdf-145-Table_S4_VEP_Carriers_pe
Genes (5): DKC1, TINF2, ASAH1, RTEL1, TECR

Column: jci-135-191107-s009.xlsx-S4C-Unnamed_7
Genes (66): RFLNA, SPPL2A, ARSA, CEP152, SLK, GALK2, TYMS, NFE2, KLHDC7B, SYCE3, EID1, NCAPH2, BANP, FBRSL1, SHANK3, SCO2, SIRT3, GPR84, AP4E1, CBX5, CFAP184, TYMP, HOXC4, CHKB, DTWD1, RAB15, CCDC92, FAM227B, SECISBP2L, COPZ1, PSMD13, NCKAP1L, PDE1B, ZNF385A, MAX, AURKB, HOXC9, CFDP1, DDX51, SBF1, USP50, NOC4L, LRRC34, STN1, COPS2, ZNF664, BET1L, HNRNPA1, FNTB, RIC8A, ACR, FGF7, SLC27A2, TRPM7, GABPB1, ITGA5, ACTRT3, GTSF1, LMF2, CIMAP1B, FRYL, CIMAP1A, FBN1, ATP8B4, USP8, SMUG1
